Paper: PMC11493635
Source: Rummagene, which extracts columns of genes from supplementary tables. Genes are given as human symbols even where the study used another organism, and not in the table's order.

Column: Table1.XLSX-Table_S1-Table_S1_The_mitophagy-related_genes
Genes (81): AMBRA1 ATF4 ATG12 ATG5 ATG9A ATG9B BCL2L1 BCL2L13 BECN1 BECN2 BNIP3 BNIP3L CALCOCO2 CITED2 CSNK2A1 CSNK2A2 CSNK2A3 CSNK2B E2F1 EIF2AK3 FIS1 FOXO3 FUNDC1 GABARAP GABARAPL1 GABARAPL2 HIF1A HRAS JUN KRAS MAP1LC3A MAP1LC3B MAP1LC3B2 MAP1LC3C MAPK10 MAPK8 MAPK9 MFN1 MFN2 MITF MRAS MTERF3 NBR1 NRAS OPTN PGAM5 PINK1 PRKN RAB7A RAB7B RELA RHOT1 RHOT2 RPS27A RRAS RRAS2 SP1 SQSTM1 SRC TAX1BP1 TBC1D15 TBC1D17 TBK1 TFE3 TFEB TOMM20 TOMM22 TOMM40 TOMM5 TOMM6 TOMM7 TOMM70 TP53 UBA52 UBB UBC ULK1 USP15 USP30 USP8 VDAC1

Column: Table1.XLSX-Table_S5-Table_S5_The_nodes_of_PPI_network
Genes (6): BNIP3 EIF2AK3 GABARAPL1 HRAS PRKN TFE3

Column: Table1.XLSX-Table_S5-Unnamed_1
Genes (5): GABARAPL1 HRAS PRKN TFE3 TP53
